Source: Rummagene, which extracts columns of genes from supplementary tables. Genes are given as human symbols even where the study used another organism, and not in the table's order.

Genes (5): ACTB, B2M, GAPDH, SDHA, UBC
Column: main.nxml--Gene_symbol; main.nxml--Unnamed_0
Caption: of all porcine candidate reference genes for DRG and SC samples are shown in **Table 2**  Efficiency data for candidate normalisation genes in pooled cDNA (n = 4) obtained from pig sacral dorsal root ganglia and spinal cord samplesGene symbolACTBB2MeEF-1GAPDHSDHAUBC

Paper: PMC5667896
